Source: Rummagene, which extracts columns of genes from supplementary tables. Genes are given as human symbols even where the study used another organism, and not in the table's order.

Genes (425): AK2, ID3, MUTYH, HOXA13, MYH11, ERCC5, SP8, TRIM2, MYH9, MYO5A, PDGFRB, ATP1A1, NOTCH2, DDR2, CA2, HOXD11, SMAD4, ERBB4, ZNF331, HOXD13, JUN, TERT, SRGAP3, FAT3, SF1, RD3, ETNK1, VTI1A, CEP43, CTNND2, SP6, UBP1, HMGA2, MPL, NFE2L2, KLK2, ATRX, OXR1, RANBP2, LZTR1, RAD21, DNMT3A, DEK, WNK2, NIN, AFDN, DROSHA, IL21R, CASP8, HIP1, RGPD3, MYB, POLQ, WT1, NOTCH1, PMS2, ZNF521, BCL6, HERPUD1, LSM14A, SYK, OLIG2, POT1, GAS7, ARHGAP26, JAK3, APOBEC3B, MT3, EGFR, BCL2L1, PLAG1, RSPO3, HMGA1, MAP2K4, ETV5, KRAS, NUP214, PTPN6, KDM5C, FCRL4, TLX1, CHST11, ZMYM3, TBL1XR1, FNBP1, LAT, HSP90AB1, ARHGEF12, RARA, SI, NUTM2A, DDX6, ACSL6, WAS, CYSLTR2, KIF5B, PDGFB, NCOR2, ASPSCR1, MITF, ATF1, NFKB2, MTOR, COL2A1, PTPRB, KMT2A, MUC16, TFEB, FBLN2, TG, TMPRSS2, CD209, CHEK2, BCL9, ACKR3, PPARG, ZNF479, COL3A1, GNAS, SP1, PAX7, PIK3CB, STK11, LIFR, RPL22, AK3, S100A7, MAP3K13, ARNT, SMAD3, CA4, CTNNA2, CREBBP, NPM1, XPA, CP, RPL10, CSF3R, CR1, KAT6B, PRDM2, SDHB, TRRAP, CD28, FSTL3, TNFRSF14, BCLAF1, NKX2-1, ID1, CYP2C8, ECT2L, EN1, MYCL, ROS1, PCBP1, NF1, PRPF40B, TNF, CBL, MAFB, RPL5, ZEB1, SLC45A3, RSPO2, SS18, PRKACA, RP1, EGF, DCD, H3-3A, NTRK3, ROBO2, NUP98, FANCE, CD2, TCF7, TRIM3, CIITA, SPEN, FOXA1, BCOR, CD27, SUFU, TAF1, FLCN, RIN2, BCL11B, IL21, PAFAH1B2, CXCR4, ELF3, BIRC6, FAM135B, REL, MSN, FANCC, ID2, CHST1, ARID2, STAG2, DDX5, RMI2, RLF, PRPF4, SOCS1, CNOT3, COL1A1, FAS, BCL7A, MED1, LARP4, SLC34A2, ERG, TPM4, SUZ12, CDH11, MUC1, TCF12, RPN1, MDM4, CDK1, MLF1, SEPTIN6, NACA, EXT2, FAH, CUL3, CDH1, SDHC, ACVR1, ELL, SIRPA, FBL, APC, FANCD2, CLP1, VAV1, LCP1, PPP2R1A, FAM47C, CUX1, KMT2D, DNM2, ANK1, ERCC4, FOXO1, APOB, ARID1B, RCC2, C5, HOXD1, TFRC, EIF3E, CRLF2, EPAS1, MYCN, CCND1, AK1, MAP2, PHOX2B, RHO, TPM3, PRKAR1A, WWTR1, KL, TCP1, HOXA11, BCL2, RBM15, PER1, BCL3, CBFA2T3, USP6, RAN, EML4, CNTNAP2, CSMD3, WWP2, LIF, CD74, MED12, RHOH, MNX1, CIC, A1CF, FGFR2, DUX4, RHOA, ASXL1, MN1, ZBTB1, TPR, GRIN2A, ISX, ZNF384, FOXO4, SMARCA4, MB, YWHAE, MET, DDX10, MAF, ARHGAP5, PCM1, RUNX1, CDKN1A, MYH1, RGS7, BCL11A, CDKN2A, FOXR1, SETBP1, H3-3B, CRTC3, MB21D2, YOD1, BCR, IKZF1, HRAS, DAXX, KDM6A, USP8, SPECC1, HR, SSX1, F7, ATR, MAX, PRKCB, ZNF2, SDC4, CRNKL1, HLA-A, PTCH1, ZNRF3, TEC, TOP1, ARHGEF1, MUC4, TH, GPHN, LMO1, KCNJ5, DCC, ARC, C3, ELN, PBRM1, MECOM, PAX8, CNBD1, PC, KDM5A, AXIN1, MLLT1, AFF3, CHD2, MDM2, CEP89, PPP6C, PTK6, TP63, CBLB, HOXC11, NUTM1, CRTC1, PDCD1LG2, NRG1, TBXT, SRC, BTK, FHIT, ETV1, NSD1, NBEA, KTN1, LARP4B, NFATC2, RNF213, GATA3, CHD4, H3C2, RECQL, RDM1, PTPRT, BUB1, ZNF429, CCNE1, SGK1, ALK, PWWP2A, FAT4, CDH17, PRCC, TNN, RALGDS, KMT2C, PRDM16, ALB, NBN, CARD11, IL6, BRCA1, KDR, ZBTB16, TENT5C, MLLT6, CDC73, ERC1, GATA2, NR4A3, DCAF12L2, AXIN2, HOXC13, ABL1, ATIC, DRG1, MGA, PICALM, TAL1, HOXA9, RBM10, ITGAV, SFRP4, CLIP1
Column: 41525_2021_229_MOESM2_ESM.xlsx-Supplementary_Data_1o-Unnamed_15
Caption: Table **1**  Supplementary Data 1

Genes (685): NDRG1, ATRX, MB21D2, STAT3, EXT1, ECT2, FANCF, F7, CDH1, FANCC, MYCN, DCAF12L2, ZNF3, POLG, ALK, SRSF2, PIK3R1, AIP, SHTN1, BCL2L12, LYL1, ATIC, MAP2K4, ELF4, APC, CD74, ERCC5, EED, TRIP11, HIP1, PALB2, SH3GL1, CSMD3, NCKIPSD, PRDM16, LMO2, ACKR3, RECQL4, ELN, MPL, FAM135B, CIITA, ALDH2, STRN, POT1, BUB1B, SPEN, NCOA1, LPP, CEP43, CCDC6, FAT3, PAX5, SIRPA, SRSF3, LIFR, GRIN2A, SP1, NAB2, KAT7, SGK1, ERBB4, MSH6, CTNND2, BCR, KRAS, PTPN1, ETV6, CDH10, LAT, EPAS1, PDE4D, LEF1, BIRC3, FNBP1, MTCP1, TSC2, SLC34A2, MET, PPP6C, CR1, TP53, DNMT3A, KDM6A, WIF1, STAG2, TBL1X, PDE4DIP, BCL11B, ARHGEF12, PDGFRA, ZMYM3, CCNE1, NFKB2, TCF7L2, KDR, PBX1, BCL9, VHL, NCOR2, MDM4, KMT2A, ABI1, MTA1, CLTC, MYH9, BUB1, PMS1, H3-3B, CANT1, PRPF40B, PRKCB, BRCA2, NFKBIE, NTHL1, DICER1, RB1, JAK2, POLQ, BMP5, IKZF1, DNAJB1, EGFR, RBM10, PIK3CB, KLK2, BCL10, MSI2, CREB1, C5, PER1, ERCC2, BCORL1, TSC1, HR, NUTM1, HLA-A, IL21R, TAF1, SPOP, SMAD4, HOXD13, SETBP1, CYLD, DEK, LMNA, NSD1, PLAG1, ATP2B3, CBFA2T3, F5, FANCE, SMARCB1, FUS, SKI, ELL, C7, TET2, TFPT, SMARCD1, TBX3, EIF4A2, DAXX, PDCD1, FOXO1, CLIP1, HRAS, SMARCA4, CIC, CDK12, CCNB1, A1CF, FOXO3, CASP8, THRAP3, CARD11, ACSL3, ESR1, ZNF331, TFE3, EPS15, ACVR2A, PRF1, AK2, CHST11, CHD4, LRP1B, HSP90AA1, USP6, NF2, TFRC, LCK, CCND1, PTPRC, CD7, EPHA7, ISX, GC, BRD3, PF4, FAH, KIT, COL1A1, PCM1, ZNF19, NUP98, CHD7, GNAS, RABEP1, IRF4, PTK6, ARHGAP26, AKT2, SF3B1, GATA2, NTRK1, ELF3, RCC2, NRG1, SEPTIN6, SUFU, ERCC4, CUL3, CXCR4, MB, TPR, LASP1, CBFB, EZH2, CRNKL1, HOOK3, TRIM33, HIC2, TNFAIP3, SH2B3, BCL11A, EXT2, GOPC, CHEK2, NOTCH1, PLCG1, PAX3, KAT6B, SDHA, AFF4, KAT6A, CDC6, NONO, TLX3, ATM, ANK1, RPN1, EZR, F2, AKAP9, ELK4, ETV5, UTY, BCL9L, S100A7, GMPS, SDHB, ARHGAP5, TH, CTCF, BCL2, ZRSR2, FCGR2B, FBXW7, FOXL2, MALT1, CBLB, PREX2, MYC, ERC1, CCR4, FOXA1, CCR7, PTPN6, BAP1, FBLN2, CNBD1, RAP1GDS1, ASXL2, TBXT, ZFHX3, STIL, TERT, PRKACA, PPFIBP1, DCTN1, TNK1, PIM1, ATR, JAK1, FLT4, PMS2, FANCG, PABPC1, TRIM24, RLF, LZTR1, TAL1, STK11, MITF, PRPF4, YWHAE, TNN, DRG1, ZNF479, ASXL1, PTCH1, NFE2, MYH1, PML, NSD3, AFDN, FKBP9, MYD88, MUC4, VAV1, FAT1, FIP1L1, CYSLTR2, BCOR, CDK6, BCL2L1, HSP90AB1, AR, DCC, MUTYH, NUTM2B, BTK, CREB3L2, CEP89, CCND2, IL7R, PTPRB, TCF7, FOXO4, DGCR8, SBDS, FAM47C, EGF, LARP4, CS, IL6ST, RAD21, MYH11, ACVR1, WWTR1, CA4, IKBKB, TAF15, CRLF2, SALL4, ECT2L, BMPR1A, ARID1B, AXIN2, RGS7, SOX2, RARA, SP6, MAP2K1, FES, OXR1, DDB2, MSN, C3, LCP1, TRIM3, MAP3K1, TBP, GPHN, DDR2, DCT, FST, KMT2C, SYK, BARD1, SMAD2, CTNNB1, POU2AF1, OMD, ZEB1, SMC1A, APOBEC3B, MED1, MYB, PTPN11, POU5F1, CARS1, TK1, SETD2, PDGFRB, SDHD, GK, STAG1, KTN1, WAS, CDH17, DDX1, TCF12, SMO, ATP1A1, NFE2L2, MUC16, CSF3, TRIM2, BCL3, F3, ITK, NBN, KL, ASPSCR1, TRAF7, HOXC11, SSX1, FBL, P2RY8, HOXC13, ZNRF3, BRIP1, NUTM2A, RNF213, MYOD1, AKT1, STAT5B, PRDM2, MN1, SPECC1, MYCL, FEN1, CREB3L1, MLH1, NUP214, UBP1, LMO1, SLC45A3, BRAF, PAX8, FGFR4, CP, CHST1, SND1, CDX2, ERBB3, MLLT1, SEPTIN5, SRGAP3, BCLAF1, CLP1, TSHR, NCOR1, FAM131B, KCNJ5, MAP3K13, ALB, CSF1R, GRM3, MRTFA, ITGAV, AFF1, PTPRK, GATA1, PRDM1, CDC7, PCBP1, FAT4, USP8, FLNA, SP8, KDM5A, MEN1, NBEA, TF, GAS7, ACSL6, FOXR1, DDX6, HIF1A, CNTRL, BCL7A, TAT, CTNND1, LRP1, LHFPL6, WNK2, GNA11, CER1, GLI1, PICALM, GPC3, DDX5, CUX1, SI, CDK4, BLM, NTRK3, CSF1, ROS1, RHO, CD2, EP300, FANCA, TMPRSS2, ZBTB16, AXIN1, ARNT, APOB, ROBO2, BIRC6, FGFR2, CDH11, MED12, FLI1, DCAF12, CAMTA1, ARAF, SFPQ, KIF5B, H3C2, ETV4, NCOA4, AMT, MUC1, ZNF384, POLD1, WWP2, TG, ERCC3, ERG, FLCN, NUMA1, RAF1, MTOR, NFIB, SDC4, ZNF429, HNF1A, RSF1, CLTCL1, POLE, CBLC, EPHA3, NT5C2, CDKN2C, FGFR3, PTPRT, MAP2, CACNA1D, PAX7, THRA, GOLGA5, MAFB, WDCP, PARG, RCE1, PSD, FOXP1, DDX10, RET, JAK3, LARP4B, EML4, CNOT3, HOXA1, ABL2, STAT6, FLT3, CCNB1IP1, XPO1, JUN, EWSR1, XPC, BCL6, MMUT, PTPN13, DROSHA, TRRAP, PRRX1, GNAQ, FANCD2, ZNF521, PPARG, ARC, COL2A1, TNC, ETNK1, MLLT6, NR4A3, SFRP4, FBXO11, HOXA11, WT1, ABL1, PPM1D, KNL1, AMER1, TOP1, CSF3R, TP63, NF1, KLF4, CHD2, FCRL4, ZBTB1, RANBP2, RUNX1T1, IRS4, SS18L1, PPP2R1A, BRD4, CRTC1, F12, NCOA2, PWWP2A, MLLT10, TGFBR2, NIN, LRIG3, UBR5, MLLT3, EBF1, BRCA1, ARID2, CNTNAP2, AFF3, SEPTIN9, CTNNA2, RALGDS, TEC, HNRNPA2B1, GATA3, KDM5C, EBP, C6, PBRM1, NOTCH2, PC, TFEB, RNF43, NFATC2, REL, FGFR1, TENT5C, MGA, TET1, TCP1, MYO5A, TCF3, MAML2, MNX1, SF1, RBM15, KMT2D, WRN, CREBBP, ARID1A, CRTC3, FIBP, RECQL, CYP2C8, SS18, NSD2, RIN2, MECOM, FUBP1, CDKN1B, QKI, KIAA1549, RGPD3, COL3A1, SMAD3, KEAP1, MDM2, CBL, ARHGEF1, DNM2, ZCCHC8, SRC, ERBB2, RP1, ID1
Column: 41525_2021_229_MOESM2_ESM.xlsx-Supplementary_Data_1o-Unnamed_18
Caption: Table **1**  Supplementary Data 1

Genes (816): SGK1, GAS7, MITF, CASP8, DDX3X, LAT, TFG, CER1, FAT1, SMARCE1, ECT2L, IST1, KDSR, RAN, BCL2, LPP, ATF1, NR4A3, SMARCA4, ITGAV, SMAD3, CYP2C8, MAML2, NAB2, ISX, EGF, TMPRSS2, ECT2, C7, DCT, BAP1, BRD4, FOXR1, BRD3, POLE, KCNJ5, NBEA, SOX2, HNF1A, TCF7, SEPTIN9, MDM2, BMPR1A, PRPF4, FAT3, EIF1, OXR1, GATA2, AFF4, ABL1, GPHN, CACNA1D, FLI1, DAXX, C2, F12, PER1, KMT2A, ZNF384, CD274, PRF1, ERCC5, PRKCB, ACSL6, CDH10, GATA3, EZR, THRA, RAC1, MAP3K1, PRKACA, TBL1X, SDHC, AKT1, ALDH2, NUMA1, COL1A1, CEP89, ZCCHC8, KNSTRN, EGFR, SRSF2, TMEM127, MT3, KEAP1, PIERCE2, CCND2, SPOP, RMI2, LARP4B, SKI, CREB3L2, FGFR3, NOTCH2, IKZF1, BCL9L, TPM3, ERBB3, PMS1, NT5C, KDM5A, DCTN1, KIF5B, LSM1, PAX7, MAP3K13, PRDM2, TCP1, POLQ, SBDS, FNBP1, CCNC, MAF, RBM15, ZEB1, BCL2L1, TAF1, YOD1, RCC2, DCAF12, BTG1, EBF1, MUC16, ARC, CUL3, DDX10, AFF1, IL21R, IDH1, USP8, TFRC, BCL3, SP6, CCR7, ZBTB1, LASP1, UBR5, CP, PDGFRB, MEN1, CDC73, BCOR, BTK, ACVR2A, AK2, PIK3R1, BUB1B, BRCA2, GMPS, ETV1, GOPC, CCNB1, MYH11, CDH17, EIF1AX, TK1, HOXD1, LHFPL6, LIF, TSC1, ELN, TEC, C3, RSF1, APC, PTPRT, EWSR1, PDCD1LG2, F2, WRN, TAL1, CRTC3, DCAF12L2, AXIN1, CS, ASXL1, PPP2R1A, F7, ETV5, KL, CCND1, MYB, ALB, APOBEC3B, NTRK3, EED, TCEA1, NFKBIE, STAT5B, GOLGA5, NUTM1, ZNRF3, CHD2, FUS, FHIT, FAS, GNAS, ESR1, SLC45A3, TPR, RET, NFE2L2, ETV4, RBM10, EML4, TCL1A, NCOA2, SALL4, PDCD1, KLF6, ZMYM3, ZNF331, P2RY8, JAK1, LCP1, GRM3, CUX1, FGFR4, KIAA1549, GATA1, TRAF7, DDX5, TSC2, MNX1, RECQL, MTOR, RLF, CDKN2A, MGA, UBP1, BCL11B, SMO, NFKB2, GC, SDC4, ELK4, IL6ST, RARA, MLH1, FBL, VHL, TNN, SRC, MSI2, AKT2, MYH9, ARNT, MB21D2, RUNX1T1, HERPUD1, TRIM3, CRTC1, CIITA, HRAS, LMO1, SPECC1, CCNE1, PPFIBP1, H3-3A, STK11, DNMT3A, RNF213, RAP1GDS1, NDRG1, NFATC2, TGFBR2, EIF3E, FOXO3, SS18L1, SND1, OMD, TERT, HEY1, CD209, PPP6C, CHD7, CBFA2T3, MRTFA, CRNKL1, LARP4, CSMD3, DDX6, TNFRSF14, TCF3, ARHGEF12, PHF6, FAH, EPAS1, RDM1, MED1, KTN1, CDX2, FANCD2, CREBBP, CTCF, STAT3, MAP2, LMNA, ELF3, MAPK1, AMER1, BRCA1, KMT2D, CARD11, HMGA2, RNF4, ITK, GK, WDCP, PTK6, PAFAH1B2, MB, ATM, RAD21, EPS15, MMUT, PTPN1, BCL9, PDGFRA, CDK1, BCL6, FIBP, TAT, RHO, ID1, TRRAP, RABEP1, SIRPA, RGPD3, VTI1A, PTEN, ETNK1, CHIC2, NRG1, F3, RECQL4, DNAJB1, BARD1, HR, SSX1, IL7, TFPT, XPA, FGFR1, TAF15, CDKN1B, FGFR2, ASXL2, TCF12, MAP2K1, AMT, NPM1, MLLT3, FOXA1, RIN2, HOXC13, FLT4, EN1, RALGDS, NRAS, CSF1, TCF7L2, CTNND2, MAX, NUTM2B, TRIM33, BUB1, ATP2B3, TENT5C, RAD51B, ELL, MYCL, COL2A1, RANBP2, CD79A, SH2B3, CRLF2, ATR, RSPO3, GPC3, TFEB, CD74, AR, CD2, PRPF40B, CLP1, MUC1, PTPN13, BCLAF1, HOXA1, FAM131B, NOTCH1, ID2, ACSL3, FH, OLIG2, CTNNA2, POU5F1, POT1, XPC, NFE2, ANK1, TBXT, BCL7A, ERC1, NSD2, POLD1, NCOR2, CREB3L1, WWP2, TNFAIP3, SPEN, COA4, FANCC, CD27, STAG1, OTC, NSD1, RNF43, STAT6, RHOA, STAG2, PDC, BMP5, SMC1A, MSN, DGCR8, TSHR, FUBP1, NIN, CA4, ID3, KMT2C, RPL22, FEN1, MPL, SP1, H3-3B, PDE4D, PSIP1, FANCE, MN1, CD28, FLCN, NF2, IKBKB, MLLT11, ZBTB16, CSF3, TLX1, ARHGAP5, TH, FES, CDH1, CLIP1, IRF4, IL21, JAK3, VAV1, TNF, FEV, SF3B1, DICER1, FLT3, MYD88, BRAF, DCC, CD79B, SDHD, EPHA7, SETD2, ROS1, MTA1, FLNA, ATRX, RPL10, PLAG1, THRAP3, KAT6A, ACKR3, PIK3CA, EIF4A2, ZRSR2, CREB3, ERCC4, CLTCL1, RHOH, FBXO11, FANCA, PLCG1, CHST11, TG, PRCC, SEPTIN5, HSP90AA1, ACVR1, FAM47C, PICALM, BCR, NCOR1, ABL2, FSTL3, CBL, USP6, ZNF429, KIT, NACA, IK, ABI1, MTCP1, WAS, CCDC6, BCL10, CNTNAP2, SYK, ERCC3, MSH6, CANT1, DRG1, DDX1, SH3GL1, SUFU, EXT1, AK3, WNK2, FAM135B, C5, ZNF3, RAF1, JAK2, ZNF479, MYC, PARG, C6, PTCH1, DCD, POLG, NBN, PDE4DIP, RB1, BRIP1, CCND3, CHEK2, MED12, MYO5A, TET2, MLLT6, PTPRK, YWHAE, FST, ELF4, HSP90AB1, LIFR, MAL, KDM6A, LEF1, FANCG, MDM4, BIRC3, TRIM27, IL7R, TRIP11, ERBB4, PMS2, TBP, HLA-A, ATIC, HOXC11, PRRX1, TNFRSF17, SFRP4, PRDM1, RCE1, AFDN, DEK, MYH1, FKBP9, CAMTA1, TNK1, ARHGEF1, CDH11, CNTRL, MUC4, SRSF3, NUP214, RUNX1, GNAQ, COA1, KAT7, CNBD1, RAD51, STRN, SMARCD1, IRS4, FCRL4, PCM1, NCOA1, NSD3, KRAS, SET, ZNF19, PTPN6, GRIN2A, MSH2, PBX1, KLF4, PIK3CB, TRIM2, RSPO2, CTNNB1, CARS1, SS18, TLX3, FOXL2, BIRC6, SP8, B2M, GLI1, LZTR1, CHST1, HOXA9, MLF1, ERG, HOXA13, EBP, EP300, RP1, CNBP, MLLT1, APOB, PAX5, SETBP1, MUTYH, IL2, AK1, POU2AF1, TP63, LCK, REL, RGS7, MAP2K2, NFIB, FOXP1, TFE3, PCBP1, EZH2, SI, CDC7, ZNF2, HNRNPA2B1, TP53, RD3, HLF, PRKAR1A, CSF3R, SUZ12, CDK6, BLM, ARID1B, MET, FANCF, PIM1, S100A7, TNC, PTPRB, PPM1D, ARID1A, HOXA11, XPO1, FOXO4, AKAP9, CHCHD7, CHD4, CDKN2C, ARHGAP26, ATP1A1, PTPRC, MYOD1, UTY, LRP1B, IL6, CA1, MT2A, PSD, HOXD11, WT1, FBXW7, A1CF, TBX3, FOXO1, ROBO2, PALB2, CNOT3, CALR, PAX8, LRIG3, RPL5, DNM2, NUP98, CYLD, CTNND1, CDKN1A, CBFB, PHOX2B, KAT6B, SLC34A2, PAX3, TBL1XR1, STIL, PWWP2A, HIF1A, CEP43, ERCC2, DDR2, ERBB2, TET1, FBLN2, AKT3, SRGAP3, CDC6, RNF2, AIP, ALK, MAFB, NT5C2, NTRK1, MAP2K4, DUX4, BCL11A, HOXD13, FIP1L1, WIF1, NF1, NTHL1, SMAD2, CA2, FCGR2B, PABPC1, ASPSCR1, RPN1, LSM14A, NUTM2A, JAZF1, PRDM16, SMAD4, DDIT3, FAT4, F5, SF1, HMGN2, HIP1, NONO, CREB1, DROSHA, AFF3, PC, MLLT10, ETV6, WWTR1, PML, HIC2, NCOA4, IDH2, PREX2, TOP1, CD7, KDR, CDK4, JUN, ARAF, ARID2, CR1, KDM5C, CLTC, BCORL1, CCNB1IP1, CBLC, DDB2, SMARCB1, MECOM, CCR4, TPM4, SDHA, PDGFB, CDK12, TF, COL3A1, SEPTIN6, SDHB, ZFHX3, PF4, SFPQ, KNL1, PBRM1, KLK2, CSF1R, ZNF521, LMO2, BCL2L12, CYSLTR2, CBLB, HOOK3, PTPN11, TRIM24, PPARG, MALT1, AXIN2, EPHA3, GNA11, QKI, NCKIPSD, EXT2, LRP1, CIC, SHTN1, MYCN
Column: 41525_2021_229_MOESM2_ESM.xlsx-Supplementary_Data_1p-Unnamed_3
Caption: Table **1**  Supplementary Data 1

Genes (800): COA1, MED12, CDK4, MLH1, FANCE, BIRC3, GOLGA5, ATIC, PRPF4, CDKN2C, NUMA1, CREB3, EPHA3, KLK2, CBLB, TERT, MAL, MUTYH, SDHA, DDIT3, VAV1, FBLN2, CCR7, TFG, EZR, ITK, SEPTIN5, IL6ST, ZFHX3, HSP90AB1, TCF7L2, FOXO3, SMO, HOXD13, TF, C3, SYK, HR, ERC1, FST, SI, XPA, MYH9, BCL11A, PRCC, NPM1, TH, ETV1, MAF, MAML2, MUC4, THRA, YOD1, C5, TOP1, PIK3CA, LMO2, DCD, PAX7, JUN, NSD1, TNC, RSPO3, POT1, PAFAH1B2, PALB2, SKI, TPM3, NONO, GRM3, BCORL1, GNA11, IDH1, OTC, ARHGEF12, IRS4, FLT4, NTHL1, PPARG, WNK2, SMARCB1, PTPRC, ETV4, APOBEC3B, TAF15, HIF1A, MAFB, PBRM1, FCGR2B, LCK, MYO5A, CLTCL1, TGFBR2, HIP1, CDC7, GNAQ, CHD2, ECT2, PABPC1, CER1, DCC, SND1, ZNF3, SFRP4, KNL1, TBL1X, SPEN, USP6, EBF1, REL, ZNF331, TENT5C, NUTM2A, CYLD, TNFAIP3, AMER1, SPECC1, ERBB2, PHOX2B, CSF3R, MEN1, FAT1, SRSF2, IK, SET, CCNC, CNOT3, SP6, FH, TEC, NCOA4, MAP3K13, CP, HOXD11, SUFU, ACVR1, AFF4, SMARCA4, CRTC3, TSHR, TMEM127, NUP214, CREB3L1, RPL10, MAP2K2, NCKIPSD, DRG1, HOXA13, COL1A1, TET1, ERCC4, H3-3B, FNBP1, FUBP1, SMC1A, PPP2R1A, AFF3, DDR2, GPHN, KTN1, FKBP9, CLTC, OXR1, ZNF2, MAX, GATA2, KDR, FIP1L1, LZTR1, CSF1, FAM47C, NTRK1, PTPRB, ACVR2A, TRIM2, UBR5, FBL, ALK, FES, TNK1, RMI2, FAT3, ERBB3, RABEP1, HOXC13, SS18, PRKACA, DAXX, ASXL2, F7, MYOD1, ARHGAP5, ABL1, NCOR1, NRG1, PTEN, HNF1A, NCOR2, STAT6, SIRPA, RAN, NFKB2, ZBTB16, FBXO11, MET, ZNF19, ATF1, CNTNAP2, EN1, EPS15, RGS7, HNRNPA2B1, ATRX, MUC1, PTCH1, ELK4, BTG1, CASP8, FUS, PSD, MYH11, RPL5, CCND3, MITF, PARG, SEPTIN6, LPP, SGK1, NSD2, POLQ, TSC2, SHTN1, CCNE1, RCE1, TLX3, SLC45A3, MMUT, STIL, FANCF, CNBP, RAP1GDS1, TPR, PTPRT, HRAS, NFKBIE, SRGAP3, CBL, TSC1, CTNND1, NBEA, PDCD1LG2, RNF43, TCL1A, CDC6, ATP1A1, IDH2, EED, CCNB1, PMS1, CD74, KDSR, OMD, SP1, DROSHA, FAT4, PDC, IL7R, STAG1, KMT2C, TAL2, MTCP1, C2, SFPQ, ASXL1, GAS7, CARS1, MB21D2, ISX, CANT1, TNFRSF14, HSP90AA1, TP63, CHST11, KAT7, ATR, CEP43, MAP2K1, CDK6, CHD7, MPL, SDHC, GATA3, ETNK1, RLF, COL2A1, CIC, STAT5B, SF1, PRDM16, BRAF, PAX8, KLF4, DCT, AFF1, ATM, POLE, NCOA1, TRIM27, RHOH, SRC, TAF1, KMT2A, DCAF12, DNM2, ARAF, MN1, MALT1, TNFRSF17, RSF1, BCL3, PDE4DIP, STK11, CREBBP, PRDM2, FGFR2, BCL2L12, TLX1, ZMYM3, CCDC6, POU5F1, SEPTIN9, SLC34A2, ZNF384, DDX5, MTA1, CYSLTR2, ERCC2, NF1, FOXO4, TRIM3, COL3A1, SUZ12, LRP1, ACSL6, EIF1AX, CUL3, OLIG2, MYCL, SPOP, MUC16, KIT, DDX10, CHD4, HEY1, SETBP1, FLT3, FAH, NRAS, HIC2, TMPRSS2, ASPSCR1, PTK6, SDHD, NKX2-1, SMAD3, IKBKB, EWSR1, MAPK1, APOB, NUP98, CBFA2T3, FLCN, LIFR, BMPR1A, CRTC1, TRAF7, KEAP1, AKAP9, KLF6, PRRX1, BIRC6, CCR4, KIF5B, UBP1, BRCA1, EIF4A2, CA4, CDK1, CACNA1D, PRF1, ARHGAP26, NUTM1, PAX5, MYB, DDX1, APC, MTOR, TFRC, ELF4, BRD4, EXT1, MAP3K1, LEF1, FOXL2, HOXC11, POLG, MYC, DICER1, CD209, FAS, DDX3X, FGFR4, ROS1, F12, IL7, SSX1, FLI1, PPP6C, TFPT, IKZF1, PIM1, NTRK3, STAT3, ZEB1, NBN, GLI1, EGF, GMPS, PDCD1, CD79A, CDH10, FEV, STRN, F2, MECOM, ATP2B3, GC, TBXT, SRSF3, PRKCB, ACSL3, TFEB, GK, USP8, PML, CEP89, WDCP, MLF1, SDC4, CDKN1A, CTNNB1, PTPN6, AR, ELF3, MGA, CD27, NFE2, ROBO2, FOXO1, IRF4, POLD1, PER1, BAP1, AXIN1, NCOA2, ZNF521, PICALM, TCEA1, SMAD4, LRP1B, TET2, BRIP1, BMP5, DDX6, RDM1, ARNT, CXCR4, ZNF479, BRD3, RET, ELN, POU2AF1, TCF3, TK1, PF4, FAM131B, CCND2, MLLT10, AK3, CNTRL, BLM, HOXA1, PTPRK, BCL9L, RANBP2, WRN, SP8, TAL1, RNF4, TRIP11, BCL6, PIK3R1, TCF7, EP300, PAX3, ARC, MSI2, CALR, LARP4, SMARCD1, BUB1, RARA, FHIT, RCC2, RGPD3, CNBD1, RUNX1, FGFR1, LASP1, HLF, KIAA1549, MNX1, BCL2L1, BCL9, IL21R, SALL4, CRNKL1, RAF1, EIF3E, RAC1, ETV5, EPAS1, PTPN13, KDM5C, DEK, VTI1A, RPN1, CHEK2, NFIB, AK2, EPHA7, PTPN1, P2RY8, FCRL4, SOX2, CBLC, FLNA, DNMT3A, ABL2, SF3B1, CA2, BARD1, C7, TP53, KL, YWHAE, ESR1, NFATC2, PSIP1, TPM4, CHIC2, RD3, GPC3, PRPF40B, AMT, CHCHD7, NOTCH2, CA1, RALGDS, CLIP1, SH2B3, CD2, CR1, CDK12, ZNRF3, PRDM1, KDM6A, JAK1, MSN, F3, NR4A3, LSM14A, BCL10, ZRSR2, ERCC3, MRTFA, BRCA2, BCL2, RBM15, RHO, QKI, H4C9, LAT, FANCA, HMGA2, BCOR, HOXA9, MAP2, GOPC, CDX2, BTK, BCL7A, CTCF, KCNJ5, PDGFRB, BCLAF1, CDKN2A, ERG, PLAG1, SMAD2, AKT1, LCP1, HOXA11, CTNND2, CHST1, AK1, PHF6, CEBPA, MLLT3, CARD11, FBXW7, ACKR3, CUX1, LRIG3, TCP1, FAM135B, ETV6, ITGAV, WT1, TRRAP, CCNB1IP1, SH3GL1, STAG2, WWP2, GRIN2A, LIF, FEN1, HERPUD1, GATA1, RPL22, TAT, MLLT1, FANCG, PIK3CB, H3-3A, RP1, GNAS, RAD21, KAT6B, CAMTA1, AKT2, RECQL4, AFDN, MB, CREB1, ERBB4, IL6, UTY, MLLT6, COA4, RAD51, DCAF12L2, JAZF1, SS18L1, BCR, TCF12, ARID1B, CDH1, MYH1, MED1, SSX4, WIF1, ZCCHC8, DGCR8, ZBTB1, ARHGEF1, FOXP1, ALB, NDRG1, PDGFB, FANCD2, C6, PREX2, TBP, KMT2D, MDM2, MAP2K4, CD274, SDHAF2, SETD2, PC, LHFPL6, SBDS, AKT3, CREB3L2, ECT2L, AIP, PBX1, MDM4, WWTR1, XPO1, MYCN, FANCC, VHL, SP9, TNN, FOXR1, CS, CDH17, PMS2, LARP4B, SMARCE1, NFE2L2, CRLF2, ERCC5, RIN2, JAK2, MSH2, ANK1, PDGFRA, A1CF, KNSTRN, ABI1, CTNNA2, CSF1R, PDE4D, TNF, RSPO2, EGFR, S100A7, CD28, NAB2, CYP2C8, HOOK3, LMNA, PPFIBP1, DCTN1, TRIM24, EXT2, WAS, KRAS, CCND1, ZNF429, NOTCH1, PLCG1, RHOA, AXIN2, ELL, TRIM33, RAD51B, RNF213, FOXA1, ALDH2, TG, HOXD1, CDKN1B, KDM5A, MYD88, BCL11B, EBP, EML4, BUB1B, B2M, ARID1A, DDB2, NUTM2B, EZH2, IST1, RUNX1T1, RECQL, CDH11, CSMD3, TBL1XR1, XPC, JAK3, ARID2, PCM1, DNAJB1, TBX3, NIN, CIITA, CD7, FIBP, TFE3, PWWP2A, F5, THRAP3, RB1, HLA-A, NT5C2, PPM1D, PTPN11, KAT6A, MSH6, CDC73, FGFR3, NF2, RBM10, PRKAR1A, NSD3
Column: 41525_2021_229_MOESM2_ESM.xlsx-Supplementary_Data_1p-Unnamed_6
Caption: Table **1**  Supplementary Data 1

Genes (789): ID1, PIK3CB, FAM131B, FANCD2, CBL, CD7, IK, NPM1, POLD1, LARP4, BCL11B, FBXW7, LIF, FAT1, BARD1, CD79A, XPO1, TBXT, HOXD13, MAP3K13, MMUT, BAP1, FLCN, PDGFRB, STAT6, SP1, KAT7, A1CF, ERCC3, CALR, HOXD11, ZFHX3, NDRG1, CR1, PALB2, CCNE1, TCF7L2, OTC, ZNF384, BRD3, TSC1, EED, ATR, CREB3, POLE, FLI1, TP53, ACKR3, RMI2, BRCA2, RET, PTPRT, FSTL3, RBM15, KNL1, CDKN2C, CCND3, SLC34A2, FANCA, PDCD1, MLLT10, THRAP3, PPARG, ECT2L, AXIN1, CDKN2A, RHOA, CRNKL1, DDX1, FIBP, SMARCB1, DCT, CHEK2, FGFR4, TNFRSF14, YWHAE, CDC73, ATM, MAP2, LZTR1, VHL, EXT1, CREB1, AMT, PREX2, CCND1, CDH17, NBN, EML4, CD79B, EGFR, CBFA2T3, CEP43, PDGFB, ERCC2, BLM, TK1, MGA, RABEP1, FGFR1, PBX1, MLF1, POLQ, GMPS, BTK, CSF1R, QKI, FES, TCF7, USP6, CDC7, RAP1GDS1, RAD51, MYH9, MUC4, CASP8, ARHGAP5, CBLB, ZMYM3, CS, CBLC, NCOA1, DAXX, CHST11, SUFU, PHOX2B, VAV1, UTY, CDH11, FKBP9, NFIB, CDK1, CDC6, ZNF521, EGF, MT2A, AFF3, ATRX, AKAP9, KLF4, DDB2, RUNX1T1, ASXL1, MAML2, DDIT3, TET1, CTNND1, TNC, RPL5, EP300, SDHB, VTI1A, TRIP11, CCNB1IP1, ERCC4, MB21D2, RANBP2, MRTFA, NACA, ELN, SPECC1, SMARCA4, SDHC, FUS, KLF6, RPL22, TMEM127, AK3, MAP3K1, BCR, MAX, WRN, BCL3, FCRL4, ARID2, ERC1, CBFB, RIN2, TBL1X, LSM1, PSD, C6, WWTR1, ACSL3, C2, SET, RB1, ATF1, XPA, NRAS, ARID1A, C3, TNFRSF17, AFF1, PDE4DIP, CCDC6, PBRM1, POU2AF1, TPM3, SH3GL1, RD3, TH, AKT2, TAF1, KNSTRN, PARG, EIF4A2, PIK3R1, SFRP4, PICALM, ATIC, CD2, TRAF7, HOXA1, KIF5B, APC, PLAG1, NOTCH2, KAT6A, EPS15, DCC, HOOK3, KDM6A, PF4, EIF3E, TAT, FNBP1, LSM14A, SUZ12, SBDS, CSF3, PTPN13, ATP1A1, SMAD4, PER1, SKI, PPP6C, LMO1, H3-3B, IL6, ACVR2A, AK1, KIAA1549, RBM10, TBP, CEP89, RSPO2, PRDM2, SDC4, UBP1, THRA, FAH, SIRPA, DCAF12, AK2, PMS1, RGS7, ALDH2, SRC, SMAD3, NSD2, BCOR, NAB2, PC, SND1, U2AF1, RARA, HOXA11, FLNA, F2, TRIM33, PRPF40B, ABI1, CDKN1A, CIITA, KRAS, RGPD3, USP8, DNMT3A, BRIP1, RLF, FIP1L1, ARAF, NOTCH1, F5, NFKB2, LRP1B, NUTM1, CLTC, NIN, KCNJ5, NT5C2, GPC3, PTPN11, MLLT1, EPAS1, AR, BUB1, HLF, FAS, HOXD1, EBP, ATP2B3, CNTRL, F7, GNAS, NFE2L2, KMT2D, NTRK3, GNA11, SETBP1, PAX5, ASPSCR1, MDM4, CYLD, PTEN, B2M, TOP1, PAX3, CAMTA1, HNRNPA2B1, TFG, TRIM2, SS18, SP8, ARNT, ROBO2, LMNA, ETNK1, PRKAR1A, CHD7, CUL3, BCL7A, FOXP1, BCL2, FCGR2B, GPHN, APOBEC3B, LAT, CACNA1D, MTOR, MYB, PTPN6, MYCL, SSX2, PTPRB, SMO, SDHA, LCP1, XPC, RAF1, POU5F1, IRF4, BCORL1, NT5C, NFATC2, TEC, TCL1A, TCF12, POT1, ROS1, BRD4, TERT, GK, IL7, STAG2, SF1, CDH1, TSHR, NONO, CDH10, RSF1, TPR, ETV4, HMGN2, SRSF3, ERBB4, PDC, CTNNA2, TNK1, IST1, CTNND2, ECT2, TCEA1, RUNX1, LARP4B, LMO2, MPL, NCOA2, EPHA3, ZNRF3, PRRX1, PDE4D, MED1, BIRC3, RECQL, IKZF1, MT3, FAT3, DRG1, ZCCHC8, DDX6, STAT3, RNF213, HIP1, ARID1B, CARD11, SF3B1, PTCH1, BRCA1, HERPUD1, RHO, MYO5A, NCKIPSD, AIP, HSP90AB1, GC, KDR, BRAF, TRRAP, ANK1, CARS1, LEF1, ZNF429, PPFIBP1, NSD1, CSMD3, JAK3, MNX1, RCE1, GATA2, HMGA1, GRIN2A, BCL2L12, CCR7, BCL2L1, ERBB3, TFEB, NBEA, TBL1XR1, TF, DCD, CLP1, GRM3, HRAS, MYH1, NCOR1, JAK1, FBLN2, KMT2A, ACVR1, KMT2C, ABL2, ERBB2, POLG, DDX10, SMC1A, F3, MUC16, GAS7, SHTN1, PCM1, KTN1, PMS2, PABPC1, NUTM2B, ZEB1, HOXC13, ITGAV, WAS, CYP2C8, BCL6, DUX4, KL, PML, CHIC2, TLX1, NUMA1, ZRSR2, TRIM24, LRP1, DDX5, CD27, CCNB1, ZBTB16, ZNF2, ERCC5, ARHGAP26, FH, CLIP1, H3-3A, SMARCD1, CD209, SI, PTPN1, RAN, NF2, GOLGA5, EWSR1, PSIP1, TRIM3, JAZF1, CHD4, BUB1B, MB, MLLT6, ETV6, MSN, PDCD1LG2, AKT1, IDH2, PPP2R1A, MAP2K1, EZH2, TFPT, PRPF4, TCF3, APOB, SFPQ, BMP5, IL21R, ALK, RNF4, ESR1, HEY1, PWWP2A, NFKBIE, DEK, TCP1, KDSR, TMPRSS2, FBL, UBR5, RSPO3, ELK4, KDM5A, TAF15, MTCP1, BIRC6, SPEN, TENT5C, PAX7, LASP1, RAC1, SEPTIN6, NCOR2, SS18L1, CXCR4, SGK1, WT1, BCL10, TNN, GNAQ, AFF4, CA2, COA1, CNOT3, STRN, IL6ST, DROSHA, FOXO4, MYD88, DGCR8, MSI2, TRIM27, STAG1, ETV1, IL7R, C7, PRKACA, COL3A1, FOXO1, FAT4, PAX8, TPM4, ACSL6, MED12, BCL9L, WWP2, WDCP, CHD2, CHCHD7, FUBP1, DNM2, SALL4, SEPTIN5, MECOM, ASXL2, DNAJB1, PTPRC, FLT4, GLI1, CRTC1, NR4A3, TP63, EPHA7, ZNF19, MSH6, NFE2, TNF, RNF43, SDHD, PDGFRA, PRKCB, STAT5B, MAPK1, MEN1, TSC2, NCOA4, CCND2, AXIN2, TNFAIP3, SRSF2, DCTN1, HMGA2, KEAP1, LRIG3, PTK6, LHFPL6, CTNNB1, FANCC, KAT6B, TAL1, ARHGEF12, CREBBP, RDM1, STIL, WNK2, TET2, MTA1, EZR, SETD2, LCK, MAL, P2RY8, CLTCL1, KIT, PRCC, CSF3R, LIFR, SH2B3, CREB3L1, IDH1, KDM5C, CHST1, PHF6, TG, LPP, SLC45A3, TBX3, FOXR1, FANCE, COL1A1, SDHAF2, ELF4, TFRC, STK11, CANT1, MAP2K2, RECQL4, CP, RP1, ERG, JAK2, CSF1, MN1, PIERCE2, CD274, GATA1, ELL, FHIT, NSD3, AFDN, NF1, GATA3, SEPTIN9, IKBKB, CA4, CDK4, BMPR1A, PTPRK, IL21, PPM1D, FANCG, FBXO11, PIM1, SMAD2, SYK, GOPC, HOXA9, CDK12, FAM135B, TFE3, MSH2, EIF1AX, PLCG1, DDX3X, ZNF479, ALB, CA1, CD28, NRG1, CRTC3, CNBD1, ISX, FGFR3, CREB3L2, PRDM1, ZNF3, OXR1, ARHGEF1, PIK3CA, MUTYH, DDR2, CDX2, NUP214, MITF, KLK2, MALT1, ELF3, FST, TLX3, LYL1, MAP2K4, COX6C, ABL1, CRLF2, FGFR2, CTCF, PAFAH1B2, SPOP, WIF1, SMARCE1, NUP98, CCNC, AKT3, MET, NTRK1, BCL11A, EBF1, FOXO3, RAD21, ETV5, SRGAP3, IL2, HR, HSP90AA1, MLLT3, EIF1, NUTM2A, FOXA1, DICER1, RAD51B, TGFBR2, CDK6, HLA-A, C5, CNTNAP2, RCC2, CER1, MYOD1, HIF1A, PRDM16, BCLAF1, MLH1, ID2, ITK, ZNF331, SSX1, MUC1, REL, RPN1, COL2A1, BCL9, EXT2, CIC, CD74, NTHL1, RNF2, FLT3, MYH11, S100A7, RPL10, MDM2, CUX1, HNF1A, F12, RALGDS, ID3
Column: 41525_2021_229_MOESM2_ESM.xlsx-Supplementary_Data_1p-Unnamed_9
Caption: Table **1**  Supplementary Data 1

Genes (673): CREB3L1, TBL1XR1, CCNC, PTPRB, MAP2K4, EIF4A2, P2RY8, CDH1, ERC1, PSIP1, ELF3, PDGFRA, FAM135B, CCDC6, MAFB, BRD4, CBLB, COA1, ERG, SALL4, DAXX, POU2AF1, LZTR1, LRP1B, CYSLTR2, MSN, POLQ, KDR, GNAQ, TNF, CD79A, BCLAF1, IRF4, FOXO3, FEV, NCOA1, BCL11A, PRRX1, FANCF, WWP2, KLF6, PDCD1LG2, FOXP1, CDKN2A, DDX5, PABPC1, C6, RDM1, AFF4, RANBP2, CNBP, SDHD, SGK1, DCAF12, FANCA, PAX3, PDGFB, KAT7, TMEM127, ALK, CSF1R, SOX2, ANK1, MAP3K13, AMER1, FBLN2, PTPRC, STAG2, STAG1, ACSL6, HLA-A, SFPQ, SHTN1, RD3, MLLT6, STRN, MLF1, BCOR, BCL9, SP6, CIC, MYB, MYCN, KMT2C, MDM4, FAT1, CHD2, LSM14A, F2, FLNA, FGFR3, FOXO4, TPM4, GNAS, ABL1, SFRP4, ARAF, HOOK3, KDM6A, TLX1, SUZ12, JAK1, CSF3R, FEN1, EN1, BARD1, CUL3, TRIM33, HOXC11, KDM5A, SDHAF2, SP1, WDCP, ARID2, RUNX1T1, CBFB, FNBP1, LARP4, NR4A3, XPA, FBL, WIF1, PIK3CA, FGFR1, H3-3B, CCR4, CREB1, EBP, ECT2L, BCL7A, HOXD1, TOP1, CDH11, H3-3A, TFE3, MGA, ID2, CACNA1D, PDCD1, CTCF, ESR1, STAT3, NBEA, FBXW7, SP8, HIF1A, GK, DEK, KDSR, EWSR1, NUTM2A, RBM10, GC, TK1, PDC, NFATC2, BAP1, KMT2D, MAX, SDHA, IKZF1, TEC, TLX3, THRAP3, NOTCH1, QKI, PDGFRB, HOXC13, CA4, LASP1, YOD1, SDC4, RNF213, MT2A, BCL2, CCND3, KLK2, RB1, NBN, SF3B1, CBL, LIF, CHD4, FST, DNMT3A, DICER1, PPP6C, PRKAR1A, JAZF1, LPP, ZEB1, PRDM16, CTNND2, DDIT3, ERCC3, ZCCHC8, ROS1, APOBEC3B, AXIN1, CRTC3, DDX3X, RHO, BRD3, ABI1, ATP1A1, ETV6, CYP2C8, AMT, DDX10, SS18L1, MAP2, ZNF331, CXCR4, RECQL4, EPHA3, SRGAP3, ASXL2, ZNRF3, ETV1, PIM1, PRCC, MAL, DCC, AR, PMS2, CLTC, MAF, RPL5, CEP43, SLC34A2, CSMD3, ZNF384, MN1, IKBKB, GPC3, MALT1, TCF7, EML4, PRDM2, RAP1GDS1, RABEP1, ZNF2, SMARCD1, XPC, BUB1B, SPEN, ACVR1, SI, PML, ISX, TRIP11, CDH10, TAT, TRRAP, POT1, HSP90AB1, BMPR1A, C2, CBLC, CCND1, RNF4, TRAF7, MITF, NT5C, GRM3, SDHB, AFF1, PAX5, HNRNPA2B1, ID3, CP, GATA3, ERBB4, MLLT3, EP300, NTRK3, EED, PPM1D, PDE4D, IL7R, COL3A1, TAL1, PTPRK, CDKN1B, CDK6, CEP89, RP1, CARD11, PRDM1, MB, ERBB2, EIF1AX, CREB3, A1CF, MYH1, ALB, WWTR1, KAT6B, HMGA2, DNM2, TNK1, GOLGA5, MET, NACA, ITGAV, PTPN6, CHST1, FKBP9, KEAP1, BCL10, GPHN, TCF12, CNTNAP2, BTK, BCL2L1, DCTN1, FLI1, MYOD1, ZFHX3, ELL, C3, MYO5A, ASPSCR1, GMPS, NFE2L2, ARHGAP26, APC, FGFR2, MUTYH, SMARCB1, RAD21, PAX7, IL7, MAML2, MLLT1, NFKB2, NSD1, EPS15, CDKN1A, LARP4B, ERBB3, CALR, TRIM2, CSF1, EXT1, ZNF521, PER1, HOXA1, AIP, BUB1, CD274, RUNX1, ACKR3, TFRC, SMO, NKX2-1, PHOX2B, NF2, AK3, TBP, CCNB1IP1, IRS4, CD27, WT1, LMNA, SMAD4, NCOR2, MED1, SIRPA, CD28, TRIM3, CYLD, GRIN2A, BMP5, ETNK1, TPM3, KL, FOXL2, ACVR2A, NFIB, SKI, CDC6, RGPD3, COL1A1, BCL9L, TNFRSF14, TPR, PMS1, HOXA13, CHD7, TMPRSS2, AKT2, VTI1A, PREX2, IL2, MSH6, MECOM, CHCHD7, BIRC3, UBR5, HMGN2, UBP1, TGFBR2, GATA1, SMARCA4, ARC, PRKCB, ATRX, C5, RNF2, PIK3R1, DCD, EIF1, MDM2, OLIG2, MYC, DROSHA, ZNF3, PTCH1, TRIM27, SDHC, BCORL1, PBX1, MAPK1, CER1, DGCR8, WNK2, ELN, CBFA2T3, PCM1, CD79B, VHL, MUC4, HOXA9, RIN2, TCEA1, PAX8, CNOT3, IL21, ERCC4, LCP1, MYH9, BLM, CHST11, SLC45A3, TSC1, SET, NRAS, FUS, TCF7L2, TFPT, CCND2, TERT, MAP2K1, DDB2, F3, SBDS, ATR, HIP1, HNF1A, ATF1, KLF4, TNN, S100A7, BRAF, SRC, SH3GL1, PPP2R1A, RCC2, THRA, KDM5C, USP8, PRF1, EGF, CAMTA1, TCF3, CHIC2, FUBP1, HOXD11, RNF43, XPO1, KIT, RHOH, TP53, PPFIBP1, AK1, ZBTB16, ECT2, KRAS, PLCG1, ARHGEF12, TSC2, BRIP1, C7, ARNT, ATP2B3, MLH1, FAT3, CDX2, HEY1, RGS7, ETV5, ARID1A, TAL2, LRP1, GAS7, RSPO3, PRKACA, JUN, KIAA1549, EBF1, RHOA, BCL11B, ABL2, ZNF429, CTNNB1, APOB, ROBO2, FLT4, TRIM24, USP6, CREB3L2, RPL10, CCR7, WAS, NPM1, CARS1, CDC73, TENT5C, HOXA11, FAH, AKAP9, TNFRSF17, GATA2, AK2, FOXA1, CNTRL, HLF, RAC1, RARA, FANCE, PTPN1, CIITA, OMD, PRPF4, AXIN2, CD209, ELF4, F5, CREBBP, BTG1, MUC16, GOPC, RBM15, FGFR4, DNAJB1, STAT5B, SMC1A, DCT, KAT6A, HMGA1, PARG, TBXT, FAM131B, SRSF3, PLAG1, SND1, LMO1, CD7, CR1, KMT2A, NUP214, HOXD13, CLIP1, TET1, STAT6, MRTFA, RALGDS, RAD51, EGFR, ERCC2, SMAD3, EZR, BCL2L12, PIK3CB, FLT3, MB21D2, ERCC5, CCNB1, CTNND1, CRTC1, H4C9, NUTM1, NONO, NOTCH2, MNX1, SSX1, LHFPL6, F12, AFF3, YWHAE, PHF6, PTEN, TNC, FCRL4, CDK1, FANCG, ARHGAP5, EIF3E, SMAD2, BCL3, ARID1B, RPN1, LMO2, FOXO1, ID1, MLLT10, DDX1, PCBP1, HR, PALB2, SPOP, BRCA2, CUX1, IK, FHIT, FANCC, CDH17, TBL1X, LSM1, CANT1, SS18, IL21R, LIFR, JAK3, RMI2, EPAS1, RPL22, NF1, EPHA7, PDE4DIP, LEF1, DRG1, ASXL1, MYCL, MED12, TBX3, RSPO2, HERPUD1, FCGR2B, IST1, FANCD2, TP63, NCKIPSD, TF, KTN1, SMARCE1, MLLT11, HIC2, FAT4, DCAF12L2, NFKBIE, SETBP1, CTNNA2, ZMYM3, PSD, NFE2, SF1, BCR, AKT3, SH2B3, RET, PTPRT
Column: 41525_2021_229_MOESM2_ESM.xlsx-Supplementary_Data_1p-Unnamed_12
Caption: Table **1**  Supplementary Data 1

Paper: PMC8361094 (part 16 of 21)
